Paper: PMC10606049
Gene lists read by software from the paper's tables and supplementary files (Rummagene). Names were converted to human gene symbols, whatever the organism studied; row order is not kept.

Column: diagnostics-13-03167.nxml--Factors
Caption: A comprehensive understanding of S100 proteins in psoriasis and AD is summarized in **Table 2**  Regulatory factor of S100 proteinsS100A4S100A7S100A8S100A9S100A11S100A15
Genes (6): IFNA1 IL13 IL17A IL22 IL4 TSLP

Column: diagnostics-13-03167.nxml--S100_Protein
Caption: A comprehensive understanding of S100 proteins in psoriasis and AD is summarized in **Table 2**  Regulatory factor of S100 proteinsS100A4S100A7S100A8S100A9S100A11S100A15
Genes (5): S100A11 S100A4 S100A7 S100A8 S100A9
